Gene lists read by software from the paper's tables and supplementary files (Rummagene). Names were converted to human gene symbols, whatever the organism studied; row order is not kept.

Genes (5): CRY1, ERCC6, LIG3, NEIL2, NTHL1
Column: 41531_2025_Article_1194.nxml-Table_1-mtDNA_rep

Genes (5): DNA2, NEIL2, NTHL1, OGG1, POLQ
Column: 41531_2025_Article_1194.nxml-Table_1-Unnamed_1

Genes (5): ERCC6, PARK7, PNKP, POLB, PRIMPOL
Column: 41531_2025_Article_1194.nxml-Table_1-Unnamed_2

Genes (5): ERCC6, LIG3, MPG, NEIL2, NTHL1
Column: 41531_2025_Article_1194.nxml-Table_1-Unnamed_3

Genes (5): CRY1, DNA2, ERCC6, NEIL2, NTHL1
Column: 41531_2025_Article_1194.nxml-Table_1-Unnamed_4

Genes (5): BRCA1, DNA2, NEIL2, PRIMPOL, RAD23A
Column: 41531_2025_Article_1194.nxml-Table_1-Unnamed_5

Paper: PMC12680741
